Paper: PMC3485105
Gene lists read by software from the paper's tables and supplementary files (Rummagene). Names were converted to human gene symbols, whatever the organism studied; row order is not kept.

Column: 1750-2187-7-11.nxml--Markers
Caption: sake of convenience markers of normal and colon cancer stem cells are listed Table **1**  Markers to identify colonic SCs and colon CSCs [13]Musahi-1Hes-1EphB receptorsBmi-1Lgr-5ALDH1A1DCAMKL1CD133CD44CD166ATP binding cassette proteinOCT4SOX2c-MycB-Integrin (CD29)
Genes (8): CD44 MYC SOX2 DCLK1 ALCAM ALDH1A1 PROM1 POU5F1
